Paper: PMC5253644 (part 1 of 2)
Source: Rummagene, which extracts columns of genes from supplementary tables. Genes are given as human symbols even where the study used another organism, and not in the table's order.

Column: ncomms14109-s2.xlsx-Reprod-Unnamed_3
Caption: Supplementary Data 1List of identified SUMO peptides
Genes (1198): AAAS, AARS1, AASDHPPT, AASS, AATF, ABCB7, ABCD3, ABCE1, ABCF2, ABT1, ACIN1, ACSF3, ACSL3, ACTN1, ACTR2, ADAR, ADISSP, ADK, ADNP, ADNP2, ADPGK, ADSL, AGL, AGO2, AHCTF1, AKAP17A, AKIRIN1, ALDH18A1, ALKBH2, ALKBH3, ALKBH5, ALMS1, ALX1, AMOT, AMPD2, ANGEL2, ANK2, ANK3, ANKRD28, ANP32E, AP3D1, AP3S1, APEX1, APMAP, APTX, AQR, ARHGDIA, ARHGEF4, ARID2, ARID3A, ARID4B, ARID5B, ARL1, ARL14EP, ARMC6, ARPC3, ASCC2, ASCC3, ASNS, ASPM, ATF4, ATN1, ATP6V1A, ATRIP, ATRX, ATXN2, ATXN2L, AURKB, AUTS2, BARD1, BAZ1A, BAZ1B, BBX, BCAR1, BCAS3, BCKDK, BCL11A, BCL11B, BCLAF1, BCOR, BCORL1, BCR, BEND3, BEND4, BEND5, BHLHE40, BICRA, BKGD, BLM, BMI1, BMS1, BNC2, BNIPL, BPHL, BRCA1, BRCC3, BRD1, BRD4, BRD8, BRD9, BRF1, BRIX1, BRMS1L, BRPF1, BRPF3, BSG, BYSL, C14orf93, C1GALT1C1, C1orf35, C5orf24, CA2, CACHD1, CAD, CAMK2D, CAMK2G, CASP3, CASP5, CASP8AP2, CBL, CBLL1, CBS, CBX1, CBX2, CBX3, CBX4, CBX5, CCAR1, CCDC88C, CCNL1, CCNT1, CCNT2, CCSER2, CCT3, CCT5, CD93, CDC20, CDC23, CDC25A, CDC45, CDC5L, CDC6, CDC7, CDC73, CDCA4, CDCA7, CDCA7L, CDCA8, CDH12, CDK1, CDK12, CDK4, CDK5, CDX2, CEACAM19, CEBPA, CEBPB, CENPC, CENPO, CFAP36, CFAP58, CFL1, CHAF1A, CHD1, CHD1L, CHD2, CHD4, CHD8, CHD9, CHEK1, CHERP, CIZ1, CLASP1, CLK1, CLK3, CLSPN, CMPK1, CMSS1, CNOT1, COG8, COPA, COX6B1, CPSF3, CPT1A, CREB3L2, CREB5, CREBBP, CSE1L, CSNK1A1, CSTF2, CTBP1, CTCF, CTNNA1, CUX1, CWF19L2, CYB5R3, CYFIP2, DARS1, DAXX, DCD, DCLRE1B, DCPS, DCUN1D4, DDB1, DDX17, DDX24, DDX39B, DDX41, DDX42, DDX47, DDX5, DDX51, DDX52, DDX56, DENND3, DHFR, DHTKD1, DHX15, DHX30, DHX37, DHX40, DHX9, DIMT1, DKC1, DLX6, DMAP1, DMXL1, DMXL2, DNA2, DNAAF5, DNAH14, DNAJC3, DNMT1, DNMT3A, DNMT3B, DNTTIP1, DNTTIP2, DOT1L, DPF1, DPF2, DPF3, DPH7, DPP9, DROSHA, DSN1, DSTN, DTL, DUS3L, DUSP1, DUSP11, DYNC1I1, DYRK1A, E2F2, E4F1, EBF3, ECHDC3, EHHADH, EHMT1, EIF3D, EIF3E, EIF3I, EIF3K, EIF4A1, ELAC2, ELF2, ELF4, ELK3, ELOC, EMC1, EMC4, EME1, ENO1, EPB41L5, EPC2, ERAP2, ERCC3, ERF, ERGIC2, ESF1, ESRRA, ESS2, ETV3, ETV6, EVI5, EXOSC10, EXOSC2, EXOSC9, FAF2, FAM120C, FAM76B, FAN1, FANCI, FARS2, FARSA, FASN, FBRS, FBRSL1, FBXL19, FBXL3, FBXO11, FBXO25, FEN1, FHIT, FIGNL1, FLNA, FLYWCH1, FOSL2, FOXC1, FOXG1, FOXJ3, FOXK2, FOXM1, FPGS, FXR1, G2E3, GADD45A, GANAB, GAPDH, GATA2, GATAD2A, GATAD2B, GCLC, GDI2, GEMIN5, GEMIN8, GINS2, GLDC, GLI2, GLI3, GLI4, GNE, GNL2, GNL3L, GPATCH8, GPI, GPS2, GREB1, GREB1L, GSE1, GTF2H3, GTF2I, GTF2IRD1, GTF3C1, GTF3C5, GTPBP4, GZF1, H2AX, H2BC13, H2BC18, H2BC26, H2BC5, H4C1, H6PD, HAGH, HAUS7, HBA1, HDAC1, HDX, HEATR1, HECA, HELLS, HELZ, HINT1, HIP1R, HIPK1, HIPK2, HJURP, HLTF, HMBOX1, HMCES, HMG20B, HMGN5, HNRNPA0, HNRNPA3, HNRNPAB, HNRNPC, HNRNPF, HNRNPH2, HNRNPL, HNRNPLL, HNRNPM, HNRNPR, HNRNPU, HNRNPUL1, HOMEZ, HOXB9, HP1BP3, HPRT1, HSD17B12, HSF1, HSF2, HSPA1A, HSPA5, HSPB1, IARS1, IARS2, IDE, IER2, IFIT5, IFT57, IGBP1, IK, IL17RA, ILF2, ING3, INPPL1, INTS12, INTS13, INTS4, INTS5, INTS9, IP6K2, IPO7, IPO8, IQGAP3, IQSEC1, IRS4, ITGAV, ITGB3BP, JMJD1C, JRK, JUN, JUND, KAT6A, KAT6B, KDM1A, KDM2B, KDM4A, KDM4B, KDM5A, KDM5B, KDM6B, KHDRBS1, KIAA1586, KIAA1958, KIF15, KIF4A, KMT2E, KNTC1, KRT17, KRT18, KRT9, L3MBTL2, L3MBTL3, LARP7, LARS2, LCOR, LCORL, LDHB, LENG8, LGMN, LIN37, LLPH, LMAN1, LMAN2, LMNA, LMNB1, LPCAT1, LRCH1, LRIF1, LRPAP1, LRRC41, LRRC42, LRRC8B, LRRIQ1, LSS, LTAP1, LTV1, MAB21L2, MACROH2A1, MACROH2A2, MAEA, MAF, MAFB, MAFG, MAFK, MAGI1, MALT1, MAP4K4, MARF1, MATR3, MAZ, MBD1, MBIP, MCAT, MCM10, MCM2, MCM4, MCM7, MCPH1, MCUB, MDC1, MEAF6, MEAK7, MECOM, MECP2, MED17, MED23, MED6, MED7, MED8, MELK, MEPCE, METTL17, METTL3, MFAP1, MGA, MID1IP1, MINDY4B, MIS18BP1, MKI67, MLLT3, MLST8, MOGS, MORC3, MORC4, MRPL18, MRPL22, MRPL4, MSANTD2, MSANTD3, MSH6, MSL1, MSL2, MSX1, MTCH1, MTCH2, MTERF2, MTF2, MTOR, MYBL2, MYC, MYL6, MYO1B, MYO9A, MYSM1, N4BP1, N4BP2, N4BP2L2, NAA10, NAA20, NAB1, NACC1, NACC2, NARS1, NAT9, NBR1, NCAPG2, NCAPH2, NCLN, NDOR1, NDUFB10, NEIL3, NELFA, NET1, NFAT5, NFATC2IP, NFIL3, NFIX, NFKB2, NFKBIL1, NFRKB, NGDN, NHP2, NIFK, NKAP, NKRF, NOC4L, NOL9, NONO, NOP14, NOP56, NOP58, NOVA2, NPAT, NPM1, NR2C1, NRIP1, NSL1, NSMCE2, NSUN2, NSUN5, NTMT1, NUCLEOLIN, NUDT19, NUFIP2, NUMA1, NUP205, NUP210, NUP43, NUP93, NVL, OGDH, OGFR, OGT, ORC1, ORC5, OSBP, OSBPL11, P4HA2, PA2G4, PAFAH1B1, PAFAH1B3, PAK1IP1, PARP1, PBRM1, PCBP2, PCGF1, PCGF2, PCGF3, PCGF6, PCLO, PCNA, PCYOX1L, PDCD11, PDILT, PDZRN3, PELO, PES1, PFDN2, PFDN6, PFN2, PGBD1, PHB1, PHC1, PHF21A, PHF6, PHF8, PHIP, PIAS1, PIAS2, PIAS3, PIAS4, PISD, PITHD1, PKM, PLOD1, PLOD3, PLRG1, PML, PMPCA, PNN, POGK, POGZ, POLD3, POLE, POLK, POLR1G, POLR2A, POLR2G, POLR3D, POLR3E, POLR3F, POMP, POP4, POP7, PPIL4, PPP1CB, PPP1R10, PPP2R1B, PPP6C, PRDM15, PRDM16, PRDM2, PRKAA1, PRKDC, PRMT2IP, PRMT5, PRP4K, PRPF31, PRPF38A, PRPF40A, PRPF6, PRPF8, PRR14, PSMA2, PSMA5, PSMB1, PSMB2, PSMC1, PSMC2, PSMC4, PSMD1, PSMD11, PSMD12, PSMD14, PSMD3, PSMD8, PSME3IP1, PTBP1, PTGES3, PTPN23, PWP2, PWWP2A, PXN, PYCR2, PZP, QTRT2, RAB11FIP5, RAB7A, RABGGTB, RACK1, RAD18, RAD51C, RADX, RAI1, RANBP2, RANGAP1, RAVER2, RBAK, RBBP4, RBBP7, RBBP8, RBM12, RBM12B, RBM15B, RBM19, RBM27, RBM33, RBM39, RBM4, RBM41, RBM6, RBMX, RCC2, RDH11, RECQL4, REPIN1, RFC1, RFC3, RFC5, RHOB, RICTOR, RIPK2, RLF, RLIG1, RNASEH2A, RNF111, RNF112, RNF168, RNF169, RNF2, RNF216, RNF40, RNGTT, RNPEP, RNPS1, RPA2, RPL10, RPL10A, RPL11, RPL13, RPL13A, RPL14, RPL15, RPL18, RPL18A, RPL23, RPL24, RPL26, RPL26L1, RPL27A, RPL3, RPL31, RPL32, RPL34, RPL35A, RPL37A, RPL38, RPL4, RPL5, RPL6, RPL7, RPL7A, RPL7L1, RPL8, RPL9, RPN1, RPP30, RPS10, RPS11, RPS13, RPS14, RPS15, RPS15A, RPS16, RPS18, RPS19, RPS2, RPS23, RPS24, RPS3, RPS3A, RPS4X, RPS5, RPS6, RPS7, RPS8, RPS9, RPUSD4, RREB1, RRP12, RRP15, RRP9, RSBN1L, RSF1, RSL1D1, RUVBL2, SAE1, SAFB, SAFB2, SALL1, SAMD13, SAMHD1, SAP130, SAP30, SAP30BP, SART1, SATB2, SCLT1, SCLY, SCML2, SDF2, SDF2L1, SEC16A, SEC22B, SENP1, SENP5, SERBP1, SETDB1, SETX, SF1, SF3A2, SF3B1, SF3B4, SF3B6, SFPQ, SHMT1, SHROOM3, SIK3, SIMC1, SIN3A, SKIL, SLC25A3, SLC25A6, SLC3A2, SLC4A7, SLU7, SLX4, SLX4IP, SMAD4, SMAD5, SMARCA1, SMARCA5, SMARCAD1, SMARCC1, SMARCC2, SMARCE1, SMC1A, SMC5, SMC6, SMCHD1, SNIP1, SNRNP200, SNRNP40, SNRPD2, SOWAHC, SP1, SP3, SPART, SPIDR, SPINDOC, SPRTN, SRBD1, SRRM2, SSRP1, STAT1, STIM2, STK17A, SUB1, SUGP2, SUMO1, SUMO2, SUMO3, SUMO4, SUPT16H, SUPT20H, SUPT7L, SUZ12, SYMPK, TADA3, TAF2, TAF5L, TAF7, TAMM41, TAOK3, TARDBP, TBL3, TBX1, TCEAL9, TCERG1, TCF20, TDG, TDP2, TERF2IP, TET3, TFAP2A, TFAP2C, THAP5, THAP6, THOC1, THOC2, THRAP3, THUMPD2, THYN1, TLE1, TLE3, TMED9, TMEM33, TMF1, TMLHE, TMPO, TNKS, TOE1, TOP1, TOP2A, TOP2B, TOPBP1, TOPORS, TP53, TP53BP1, TP73, TPT1, TRA2A, TRAPPC8, TRIB1, TRIB3, TRIM24, TRIM27, TRIM28, TRIM33, TRIM35, TRIM37, TRIM39, TRIM41, TRIO, TRMT1L, TRMT61A, TRPM2, TRPS1, TRRAP, TSEN34, TSLIG1, TSLIG3A, TSN, TSNAX, TSPYL1, TSSK4, TSTD2, TTI2, TUBB, TWF1, TXNDC12, TXNIP, TXNRD1, TYMS, U2AF1, U2SURP, UBA2, UBALD1, UBALD2, UBAP2, UBAP2L, UBE2G2, UBE2I, UBE3B, UBTF, UBXN1, UFD1, UHRF1, UIMC1, USF1, USP1, USP22, USP30, USP34, USP37, USP39, USP42, USP53, USP7, USP9X, UTP11, UTP14A, UTP18, UTP3, UTP4, VARS2, VCP, VEZF1, VHL, VPS11, VPS29, VPS41, VPS50, VRK1, WAC, WDR1, WDR3, WDR36, WDR43, WDR5, WDR6, WDR70, WDR75, WDR77, WDTC1, WIZ, WRN, WRNIP1, WTAP, XBP1, XPC, XPO1, XPO4, XRCC1, XRCC5, XRCC6, XRN1, XRN2, YEATS2, YLPM1, YTHDC1, YY1, ZBED4, ZBTB1, ZBTB11, ZBTB2, ZBTB20, ZBTB21, ZBTB25, ZBTB33, ZBTB34, ZBTB38, ZBTB4, ZBTB40, ZBTB43, ZBTB46, ZBTB8A, ZBTB9, ZC3H11A, ZCCHC12, ZEB2, ZFHX4, ZFP1, ZFP3, ZFP30, ZFP62, ZFP64, ZFYVE26, ZHX1, ZHX3, ZIC2, ZIC3, ZIC5, ZKSCAN1, ZKSCAN3, ZKSCAN4, ZKSCAN5, ZKSCAN8, ZMYM1, ZMYM2, ZMYM4, ZMYM5, ZMYM6, ZMYND11, ZNF100, ZNF106, ZNF107, ZNF114, ZNF12, ZNF121, ZNF143, ZNF146, ZNF148, ZNF165, ZNF180, ZNF184, ZNF189, ZNF195, ZNF205, ZNF227, ZNF24, ZNF250, ZNF253, ZNF260, ZNF263, ZNF266, ZNF275, ZNF280C, ZNF281, ZNF282, ZNF296, ZNF316, ZNF317, ZNF318, ZNF319, ZNF320, ZNF324, ZNF324B, ZNF337, ZNF35, ZNF354A, ZNF358, ZNF362, ZNF384, ZNF397, ZNF398, ZNF420, ZNF423, ZNF440, ZNF444, ZNF445, ZNF45, ZNF451, ZNF460, ZNF462, ZNF473, ZNF48, ZNF483, ZNF490, ZNF496, ZNF503, ZNF516, ZNF518A, ZNF521, ZNF543, ZNF555, ZNF567, ZNF569, ZNF570, ZNF571, ZNF574, ZNF592, ZNF598, ZNF605, ZNF608, ZNF615, ZNF616, ZNF618, ZNF624, ZNF629, ZNF644, ZNF646, ZNF655, ZNF664, ZNF672, ZNF682, ZNF687, ZNF7, ZNF701, ZNF703, ZNF708, ZNF709, ZNF710, ZNF711, ZNF718, ZNF721, ZNF724, ZNF732, ZNF74, ZNF768, ZNF771, ZNF777, ZNF791, ZNF792, ZNF8, ZNF800, ZNF805, ZNF81, ZNF827, ZNF836, ZNF84, ZNF841, ZNF850, ZNF879, ZNF91, ZNHIT6, ZSCAN21, ZSCAN23, ZSCAN25, ZSCAN26, ZSCAN31, ZSWIM8, ZUP1, ZXDC, ZYG11B, ZZZ3

Column: ncomms14109-s2.xlsx-Kinetic-Unnamed_3
Caption: Supplementary Data 1List of identified SUMO peptides
Genes (1395): AAAS, AASS, ABCB7, ABCD3, ABCE1, ABCF2, ABHD12, ABHD3, ACAD11, ACIN1, ACTR2, ADAM23, ADAR, ADISSP, ADNP, ADNP2, ADPGK, ADSL, AFF4, AGL, AHCTF1, AKAP17A, AKIRIN1, ALAS1, ALDH18A1, ALDH3A2, ALDOA, ALKBH2, ALMS1, ALX1, AMOT, ANAPC4, ANAPC5, ANK1, ANK2, ANK3, ANKRD26, ANKRD52, ANP32E, ANXA5, AP1G2, AP2A2, AP3D1, AP3M1, APEX1, APMAP, APP, APTX, AQR, ARHGAP24, ARHGDIA, ARHGEF2, ARHGEF37, ARHGEF4, ARID2, ARID3A, ARID4B, ARID5B, ARL1, ARL14EP, ARMC6, ARPC2, ARPC3, ASCC3, ASNS, ASPH, ASPM, ATF3, ATF4, ATN1, ATP1B3, ATR, ATRX, ATXN2, ATXN2L, AURKB, AUTS2, AVL9, B3GAT2, B4GALNT3, B4GALT3, BAG6, BARD1, BAZ1A, BAZ1B, BAZ2A, BCAS3, BCKDK, BCL11A, BCL11B, BCL7A, BCLAF1, BCOR, BCORL1, BEND3, BEND4, BHLHE40, BICRA, BKGD, BLM, BLNK, BMI1, BMS1, BNC2, BOLA2, BOP1, BRAT1, BRCA1, BRCA2, BRCC3, BRD1, BRD4, BRD8, BRD9, BRIX1, BRMS1L, BRPF1, BRPF3, BSG, BTF3L4, BYSL, C14orf93, C1orf35, C2orf69, C3, C5orf24, CA14, CA2, CACHD1, CACTIN, CAD, CAMK2D, CAMK2G, CAND1, CAPN15, CASP3, CASZ1, CBL, CBS, CBX1, CBX2, CBX3, CBX4, CBX5, CCAR1, CCDC158, CCDC43, CCHCR1, CCND3, CCNK, CCNL1, CCNT1, CCNT2, CCSER2, CCT5, CCT8, CD40LG, CD93, CDC20, CDC23, CDC42BPA, CDC45, CDC7, CDC73, CDCA2, CDCA4, CDCA7, CDCA8, CDK1, CDK12, CDK5, CDK9, CDX2, CEBPA, CEBPB, CENPB, CENPC, CENPO, CENPV, CEP85L, CEP95, CFAP36, CFAP58, CHAF1A, CHAMP1, CHD1, CHD2, CHD4, CHD8, CHD9, CHERP, CHPF, CIAO1, CITED2, CKAP4, CKB, CLASP1, CLIP1, CLIP3, CLK1, CLK3, CLSPN, CLTC, CLUH, CMPK1, CNOT1, CNOT6, COG8, COMT, COPA, COX6A1, COX6B1, CPD, CPT1A, CREB3L2, CREB5, CRH, CRYZL1, CS, CSE1L, CSNK1A1, CSNK2B, CSTF2, CTBP1, CUX1, CWF19L2, CYB5B, CYB5R3, CYCS, CYRIB, DAP3, DAXX, DCAF13, DCD, DCLRE1A, DCLRE1B, DCPH1, DCPS, DCUN1D4, DDOST, DDX11, DDX17, DDX21, DDX24, DDX31, DDX39A, DDX39B, DDX41, DDX42, DDX5, DDX51, DDX52, DDX59, DENND4A, DGKQ, DHFR, DHTKD1, DHX15, DHX30, DHX40, DHX9, DIS3, DKC1, DLX6, DMAP1, DMXL1, DMXL2, DNA2, DNAAF10, DNAAF5, DNAH14, DNAH7, DNAJC16, DNMT1, DNMT3A, DNMT3B, DNTTIP2, DOCK7, DOCK9, DPF1, DPF2, DPF3, DPH7, DPP9, DPY30, DRC11, DRG1, DROSHA, DSN1, DST, DTL, DUS3L, DUSP1, DUSP11, DVL3, DYNC1I1, DYNC1I2, DYNC2H1, DYNC2LI1, DYNLL1, DYRK1A, DYSF, E2F2, E4F1, EBF3, EBF4, EBNA1BP2, EEA1, EFR3A, EFTUD2, EHD3, EHMT1, EHMT2, EIF3D, EIF3E, EIF3I, EIF3K, EIF4A1, ELAC2, ELF2, ELF4, ELK3, ELOC, EMC1, EME1, EMG1, EML4, ENO1, ENTR1, EP300, EPB41L4B, EPC2, ERCC4, ERF, ERGIC2, ERH, ESF1, ESRRA, ETV3, ETV6, EVI5, EXOC4, EXOSC10, EXOSC2, EXOSC9, FAF2, FAM120C, FAM50A, FAM81B, FANCB, FANCD2, FANCI, FANCL, FARS2, FARSA, FASN, FASTKD2, FASTKD4, FBL, FBRSL1, FBXL18, FBXL19, FBXO11, FBXO28, FBXO31, FBXO41, FDFT1, FEN1, FHIT, FIGNL1, FIP1L1, FLYWCH1, FOS, FOSL2, FOXC1, FOXG1, FOXJ2, FOXJ3, FOXK2, FOXM1, FOXP4, FUBP3, FYTTD1, GABPB2, GADD45A, GANAB, GAPDH, GAPVD1, GART, GATAD2A, GATAD2B, GBE1, GCLC, GCN1, GDPGP1, GEMIN5, GEMIN8, GET4, GFI1, GINS2, GLDC, GLE1, GLI3, GLT8D2, GLUL, GNE, GNL3L, GPAM, GPANK1, GPATCH8, GPI, GPS2, GRB10, GREB1L, GRK6, GSE1, GTF2B, GTF2H3, GTF2I, GTF2IRD1, GTF3C1, GTF3C2, GTF3C3, GTPBP4, GXYLT2, GYS1, GZF1, H1-4, H2AX, H2BC13, H2BC15, H2BC18, H2BC26, H2BC5, H4C1, HAGH, HAUS5, HAUS6, HBA1, HDAC1, HDAC2, HDAC3, HDGF, HDGFL2, HEATR1, HECA, HELLS, HINT1, HINT2, HINT3, HIP1R, HIPK1, HJURP, HMBOX1, HMCES, HMG20B, HMGN5, HMGXB3, HNRNPA0, HNRNPA2B1, HNRNPA3, HNRNPAB, HNRNPC, HNRNPD, HNRNPF, HNRNPH1, HNRNPK, HNRNPL, HNRNPLL, HNRNPM, HNRNPR, HNRNPU, HNRNPUL1, HOMEZ, HOXA9, HOXB9, HP1BP3, HPRT1, HSD17B12, HSDL1, HSF1, HSF2, HSPA1A, HSPA5, HSPA8, HSPB1, IARS1, IDE, IER2, IFIT5, IFNE, IFT57, IK, ILF2, ILF3, IMMP2L, ING3, INPPL1, INTS10, INTS12, INTS13, INTS3, INTS4, INTS5, INTS7, INTS9, IP6K1, IPO4, IPO5, IPO7, IQGAP3, IRF2BP2, IRS4, ITGB3BP, JADE1, JUN, KAT2A, KAT6B, KAT7, KDM1A, KDM2B, KDM4A, KDM4B, KDM4C, KDM5B, KDM6A, KHDRBS1, KIAA1586, KIAA1958, KIF14, KIF23, KLF3, KLHDC2, KLHL11, KLHL27, KMT5B, KPLCE, KPNA2, KRT1, KRT2, KRT9, L3MBTL2, L3MBTL3, LCOR, LDB1, LDHA, LDHB, LENG1, LENG8, LETM1, LGMN, LIN37, LMAN1, LMAN2, LMNA, LMNB1, LMNB2, LRCH1, LRIF1, LRPAP1, LRRC41, LRRC42, LRRC8B, LRRIQ1, LSM4, LSS, LTA4H, LTAP1, LTV1, MACF1, MACROH2A1, MACROH2A2, MAD1L1, MAF, MAFB, MAFG, MAFK, MAGI3, MAN2C1, MANEAL, MAP4K4, MATR3, MAZ, MBD1, MBIP, MBLAC2, MC2R, MCM10, MCM2, MCM4, MCM7, MCM9, MCPH1, MCUB, MDC1, MEAF6, MEAK7, MECOM, MECP2, MED1, MED12, MED23, MED27, MED4, MED6, MED7, MED8, MELK, MEPCE, METTL17, METTL3, MFAP1, MGA, MGAT4B, MID1IP1, MIF, MINDY4B, MIS18BP1, MKI67, MLLT3, MLST8, MMS19, MNS1, MOGS, MORC2, MORC3, MORC4, MORF4L1, MOV10, MPHOSPH10, MRE11, MRM2, MRPL37, MRPL4, MRPS10, MRPS26, MSANTD4, MSH3, MSH6, MSL2, MSX1, MTA1, MTA2, MTBP, MTCH2, MTF2, MTMR6, MTOR, MYBBP1A, MYBL2, MYC, MYG1, MYLK, MYLK2, MYO19, MYO1B, MYOM2, MYSM1, NAA10, NAA20, NAB1, NACC1, NAE1, NARS1, NARS2, NASP, NBAS, NCAPD2, NCAPG, NCAPG2, NCBP1, NCLN, NCOR1, NDUFA13, NDUFB10, NDUFB3, NEIL3, NEK10, NELFA, NET1, NFAT5, NFATC2IP, NFIL3, NFIX, NFRKB, NHP2, NIFK, NKAP, NKRF, NKTR, NLK, NOC3L, NOC4L, NOL6, NOL9, NOM1, NONO, NOP14, NOP2, NOP56, NOP58, NOVA1, NOVA2, NPAS1, NPAT, NPM1, NPRL2, NR2C1, NRDC, NRIP1, NSMCE2, NSUN2, NTMT1, NUCLEOLIN, NUDT19, NUFIP2, NUMA1, NUP107, NUP153, NUP155, NUP160, NUP188, NUP205, NUP210, NUP37, NUP43, NUP85, NUP93, NXF1, OGDH, OGT, OIP5, ONECUT2, OR4D1, OR8D2, ORC1, ORC2, ORC5, OSBP, OSBPL10, OSBPL11, OSBPL2, OSGEPL1, OSR2, PABIR1, PACRG, PAFAH1B1, PAFAH1B3, PAK1IP1, PARP1, PBRM1, PBXIP1, PCBP2, PCF11, PCGF1, PCGF3, PCGF6, PCID2, PCLO, PCMT1, PCNA, PCYOX1L, PDCD11, PDE12, PDE5A, PDE7A, PDS5B, PELO, PES1, PFAS, PFDN2, PFDN6, PGBD1, PHC2, PHF21A, PHF6, PHF8, PHIP, PHKA2, PHTF2, PIAS1, PIAS2, PIAS3, PIAS4, PIK3R4, PIM3, PISD, PITHD1, PKM, PLD3, PLK1, PLOD1, PLOD3, PLPPR3, PLRG1, PMFBP1, PML, PMPCA, PNMA8A, PNN, POFUT1, POGK, POLA2, POLD3, POLE, POLR1A, POLR1G, POLR2A, POLR3D, POLR3E, POLR3F, POLRMT, POP1, POP4, POP7, POR, PPHLN1, PPIL4, PPP1R10, PPP1R8, PPP2R1B, PRDM10, PRDM15, PRDM16, PRDM2, PRDX1, PRKCI, PRKDC, PRMT2IP, PRMT5, PRP4K, PRPF3, PRPF38A, PRPF6, PRPF8, PSMA3, PSMB2, PSMC1, PSMC2, PSMD1, PSMD11, PSMD12, PSMD14, PSMD3, PSMD4, PSMD8, PSME3, PTAR1, PTBP1, PTBP2, PTGES3, PTMA, PTPN23, PTPRC, PWP2, PWWP2A, QPCTL, QTRT2, RAB11FIP5, RABGGTB, RACK1, RAD18, RAD21, RAD51C, RAD54L2, RADX, RAI1, RALGPS1, RALY, RAN, RANBP2, RANGAP1, RAVER1, RBAK, RBBP4, RBBP7, RBBP8, RBM12, RBM12B, RBM15B, RBM19, RBM25, RBM26, RBM33, RBM39, RBM4, RBM6, RBMX, RCC1, RCC2, RDH11, RECQL4, REPIN1, REV1, RFX2, RGS7, RHOB, RICTOR, RIPK2, RIPK4, RLF, RLIG1, RNF111, RNF169, RNF2, RNF20, RNF216, RNF220, RNF40, RNGTT, RNPEP, RPL10, RPL10A, RPL11, RPL13, RPL14, RPL15, RPL18, RPL18A, RPL24, RPL26, RPL27A, RPL3, RPL37A, RPL38, RPL5, RPL7A, RPL7L1, RPL8, RPN1, RPN2, RPP30, RPS11, RPS14, RPS15, RPS15A, RPS16, RPS18, RPS23, RPS24, RPS3, RPS3A, RPS4X, RPS5, RPS6KA3, RPS7, RPS9, RREB1, RRP12, RRP1B, RRP7A, RRP9, RRS1, RSBN1, RSBN1L, RSF1, RSL1D1, RSL24D1, RTEL1, RTF1, RUVBL1, RUVBL2, SAE1, SAFB, SAFB2, SALL1, SALL3, SAMD11, SAMHD1, SAP130, SAP30, SAP30BP, SAP30L, SAR1A, SARNP, SART1, SATB2, SCML2, SDF2L1, SDHC, SEC22B, SEL1L2, SENP1, SESN1, SESN2, SETDB1, SETX, SF1, SF3A1, SF3A2, SF3B1, SF3B4, SF3B6, SFPQ, SH3GLB1, SHMT1, SIK3, SIMC1, SIN3A, SIRT1, SIX4, SKIL, SKP2, SLBP, SLC25A16, SLC25A17, SLC25A3, SLC25A5, SLC25A6, SLC30A7, SLC3A2, SLC4A7, SLX4, SLX4IP, SMAD4, SMAD5, SMARCA4, SMARCA5, SMARCAD1, SMARCB1, SMARCC1, SMARCC2, SMARCD2, SMARCE1, SMC1A, SMC5, SMC6, SMCHD1, SMPD4, SNIP1, SNRNP200, SNRNP40, SNRPE, SNX3, SNX5, SOD1, SOD2, SOS1, SOWAHC, SP1, SP3, SPATA24, SPEF2, SPEN, SPINDOC, SPRTN, SRBD1, SRPK1, SRRM2, SSRP1, STAB2, STAMBP, STAT1, STIP1, STRADA, SUCLA2, SUDS3, SULF1, SUMO1, SUMO2, SUMO3, SUMO4, SUPT16H, SUPT3H, SUPT7L, SUZ12, SYK, SYMPK, TADA3, TAF2, TAF3, TAF5, TAF6, TAMM41, TAOK1, TARS1, TBCD, TBL3, TCEAL9, TCERG1, TCF20, TDG, TDP1, TDP2, TDRD15, TDRP, TERF2IP, TET3, TEX10, TEX30, TFAP2A, TFAP2C, TFAP4, TFCP2, TFCP2L1, TFIP11, TGFBR3, THAP5, THAP6, THOC1, THOC2, THOC3, THOC5, THRAP3, THUMPD2, TMED9, TMEM131, TMEM168, TMLHE, TMPO, TMX3, TNKS, TNKS2, TNPO1, TOE1, TONSL, TOP1, TOP2A, TOP2B, TOPORS, TP53, TP53BP1, TP73, TRA2A, TRAF3IP3, TRAIP, TRIM24, TRIM27, TRIM28, TRIM32, TRIM33, TRIM35, TRIM37, TRIM41, TRIO, TRMT112, TRMT1L, TRMT61A, TRPS1, TRRAP, TSEN34, TSLIG3A, TSNAX, TSPYL1, TSTD2, TTC17, TTI2, TTK, TTLL13, TUBGCP4, TWF1, TXN, TXNDC16, TXNIP, TXNRD1, TYK2, TYMS, U2SURP, UBA1, UBA2, UBAP2L, UBE2I, UBE2O, UBE3B, UBR2, UBTF, UBXN1, UBXN7, UFD1, UHRF1, UIMC1, UNK, URB1, USF1, USP1, USP22, USP28, USP3, USP30, USP33, USP37, USP39, USP42, USP53, USP7, USP9X, UTP11, UTP14A, UTP18, UTP25, UTP3, UTP4, VARS2, VCP, VCPIP1, VHL, VIM, VPS11, VPS29, VPS35, VPS41, VPS50, VPS72, VRK1, WASHC4, WDFY1, WDFY3, WDHD1, WDR1, WDR3, WDR33, WDR36, WDR43, WDR49, WDR5, WDR6, WDR64, WDR7, WDR74, WDR75, WDR77, WIZ, WRN, WRNIP1, WT1, XBP1, XPC, XPO1, XPO4, XPO5, XRCC1, XRCC5, XRCC6, XRN1, XRN2, YEATS2, YIF1B, YTHDC1, YWHAE, YY1, ZBED1, ZBTB1, ZBTB10, ZBTB12, ZBTB2, ZBTB20, ZBTB21, ZBTB25, ZBTB33, ZBTB34, ZBTB38, ZBTB4, ZBTB40, ZBTB43, ZBTB44, ZBTB46, ZBTB6, ZBTB7A, ZBTB8A, ZBTB9, ZC3H11A, ZC3H14, ZCCHC12, ZEB1, ZEB2, ZFHX4, ZFP1, ZFP62, ZFP64, ZFP69B, ZFPM1, ZFYVE26, ZIC2, ZIC3, ZIC5, ZKSCAN1, ZKSCAN2, ZKSCAN3, ZMPSTE24, ZMYM1, ZMYM2, ZMYM3, ZMYM4, ZMYM6, ZMYND11, ZNF106, ZNF12, ZNF121, ZNF136, ZNF143, ZNF146, ZNF148, ZNF174, ZNF180, ZNF184, ZNF189, ZNF195, ZNF202, ZNF205, ZNF227, ZNF235, ZNF24, ZNF250, ZNF260, ZNF263, ZNF275, ZNF28, ZNF280C, ZNF280D, ZNF281, ZNF296, ZNF304, ZNF317, ZNF318, ZNF319, ZNF322, ZNF324, ZNF337, ZNF35, ZNF354A, ZNF354B, ZNF358, ZNF362, ZNF384, ZNF394, ZNF397, ZNF398, ZNF420, ZNF444, ZNF445, ZNF45, ZNF451, ZNF460, ZNF462, ZNF473, ZNF48, ZNF483, ZNF490, ZNF496, ZNF507, ZNF516, ZNF517, ZNF518A, ZNF521, ZNF526, ZNF562, ZNF567, ZNF569, ZNF574, ZNF592, ZNF598, ZNF605, ZNF609, ZNF615, ZNF616, ZNF618, ZNF621, ZNF629, ZNF644, ZNF646, ZNF652, ZNF66, ZNF664, ZNF672, ZNF692, ZNF696, ZNF699, ZNF708, ZNF711, ZNF721, ZNF724, ZNF746, ZNF749, ZNF765, ZNF768, ZNF770, ZNF777, ZNF778, ZNF784, ZNF792, ZNF8, ZNF800, ZNF827, ZNF845, ZNF850, ZNF865, ZNHIT6, ZSCAN23, ZSCAN25, ZSCAN26, ZSCAN31, ZSWIM8, ZW10, ZYG11B, ZZZ3

Column: ncomms14109-s3.xlsx-Optimization-Unnamed_2
Caption: Supplementary Data 2List of identified SUMO sites
Genes (939): AAMP, AASDHPPT, AATF, ABCE1, ACIN1, ACTBL2, ACTR2, ADAR, ADI1, ADK, ADNP2, ADSL, AKAP17A, ALKBH2, ALX1, ANAPC4, ANAPC7, ANK3, ANKRD30B, ANLN, ANP32E, AP3D1, AP4B1, APTX, ARCN1, ARHGDIA, ARHGEF10, ARHGEF2, ARID3A, ARID4B, ARID5B, ARK2N, ARL14EP, ARMC6, ARMCX5, ARPC3, ARPC5, ASCC2, ASF1B, ASNS, ASPM, ASXL1, ATAD5, ATF3, ATF4, ATF6, ATF7IP, ATN1, ATP6V0D1, ATP6V1A, ATRIP, ATRX, ATXN7L3B, AURKB, AZIN1, BANP, BARD1, BAZ1A, BAZ1B, BAZ2A, BBX, BCAS3, BCL11A, BCLAF1, BCOR, BCORL1, BEND3, BEND4, BHLHE40, BLM, BMI1, BMS1, BOD1L1, BRAT1, BRCA1, BRCC3, BRD1, BRD4, BRD7, BRD8, BRD9, BRF1, BRF2, BRIP1, BRIX1, BRMS1L, BRPF3, BSG, BUB3, BYSL, C19orf47, C5orf24, CALU, CAPZA1, CASP3, CASP8AP2, CAVIN4, CBS, CBX1, CBX2, CBX3, CBX4, CBX5, CCAR1, CCDC93, CCND1, CCNT1, CCNT2, CCT2, CCT5, CCT7, CCT8, CD80, CDC23, CDC25A, CDC45, CDC5L, CDC6, CDC7, CDC73, CDCA2, CDCA7, CDK1, CDK4, CDK5, CEBPA, CEBPB, CENPC, CENPT, CEP44, CEP72, CFAP36, CFAP53, CFL1, CHAF1A, CHD1L, CHD4, CHD8, CHD9, CHEK1, CHURC1, CLK1, CLK3, CLSPN, CNOT11, COA1, COG3, COG4, COG8, COX6B1, CPM, CPNE1, CREB3L2, CRYZL1, CSNK1A1, CWF19L2, DAPK3, DAXX, DBF4, DCLRE1A, DCUN1D4, DDB1, DDX10, DDX17, DDX24, DDX39A, DDX39B, DDX47, DDX49, DDX5, DDX51, DDX52, DDX56, DDX59, DEPDC1, DHFR, DHX15, DHX36, DHX8, DHX9, DIMT1, DKC1, DNA2, DNAAF5, DNAH14, DNAJC8, DNMT1, DNMT3A, DNMT3B, DNTTIP1, DNTTIP2, DPF1, DPF2, DPF3, DPH6, DSCC1, DSN1, DSTN, DTL, DTNBP1, DUS3L, DUSP1, DUSP11, DYNC2H1, DYNLL1, DYRK1A, E4F1, EAF1, EAPP, EBF3, ECT2, EEA1, EHMT2, EIF2B3, EIF3D, EIF3E, EIF3I, EIF4A1, ELF2, ELF4, ELOC, EME1, ENGASE, ENO1, ENTR1, EP300, EPC2, ERCC3, ERCC4, ERF, ERI1, ESRRA, ESS2, ETAA1, ETV3, ETV6, EXOSC10, EXOSC2, EXOSC9, FAM50A, FAN1, FANCI, FARSA, FBL, FBRSL1, FBXL19, FBXL3, FBXO25, FDFT1, FEN1, FIGNL1, FLYWCH1, FOSL2, FOXC1, FOXK2, FOXM1, G2E3, GABPA, GABPB2, GADD45A, GAPDH, GART, GATAD2A, GATAD2B, GDI1, GDI2, GEMIN2, GGA2, GINS1, GINS2, GLS2, GLUL, GMEB2, GNAS, GNL3, GNL3L, GOPC, GPKOW, GREB1L, GRK6, GTF2H3, GTF2I, GTF2IRD1, GTF3C1, GTF3C3, GTF3C5, GTPBP4, GTSE1, H2AX, H4C1, HAUS7, HBP1, HDAC1, HELLS, HIPK1, HIPK2, HJURP, HLA-E, HLTF, HMBOX1, HMCES, HMG20B, HMGN5, HMGXB3, HNRNPA0, HNRNPA2B1, HNRNPA3, HNRNPC, HNRNPF, HNRNPH1, HNRNPH2, HNRNPK, HNRNPL, HNRNPLL, HNRNPM, HNRNPR, HNRNPU, HNRNPUL1, HOMEZ, HOXA9, HOXB6, HOXB9, HOXC10, HOXC11, HP1BP3, HPF1, HPRT1, HROB, HSF1, HSF2, HSPA1A, HSPA5, HSPA8, HSPB1, ID3, IDI1, IER2, IFT57, IGBP1, IK, IL24, ILF2, ING3, INTS12, INTS9, IRAK2, IRS4, ITGAV, JUN, JUNB, KAT2A, KDM1A, KDM2B, KDM4A, KDM4B, KDM4C, KDM5B, KDM5C, KDM7A, KHDRBS1, KIAA0319, KIAA1586, KIAA1958, KIF22, KLF3, KRT18, L3MBTL2, LARP1, LCORL, LDHB, LENG8, LIG1, LIN37, LRIF1, LRRC41, LRRC42, LRRIQ1, LRWD1, LSM4, LTAP1, LTV1, MACROH2A2, MAD2L1, MAEA, MAF, MAGED4, MAP1S, MAPK14, MARCHF7, MATR3, MBD1, MBD4, MBIP, MCM10, MCM2, MCM4, MCM5, MCM7, MCPH1, MEAF6, MECOM, MED27, MED6, MED7, MED8, MELK, METTL3, METTL5, MGA, MID1IP1, MIS18BP1, MKI67, MKNK2, MLLT3, MLST8, MORC2, MORC3, MORC4, MPHOSPH10, MRPL2, MRPS7, MSANTD3, MSANTD4, MSH2, MSH6, MSL2, MSTO1, MSX1, MTA2, MTBP, MTF2, MTFR1L, MYBL2, MYC, MYDGF, MYEF2, MYL6, MYLK, MYO1B, MYSM1, N4BP1, N4BP2L2, NAA10, NAB1, NACC1, NAE1, NAF1, NAP1L3, NARS1, NAT9, NCAPH2, NCOR1, NDUFA13, NDUFA8, NDUFAF4, NDUFB10, NEIL3, NELFA, NELFE, NET1, NFATC2IP, NFIL3, NFKB2, NFRKB, NGDN, NHP2, NIFK, NKAP, NKRF, NOB1, NOBOX, NOL9, NONO, NOP14, NOP56, NOP58, NOVA2, NPAT, NPM1, NR2C1, NR3C2, NRIP1, NSD3, NSL1, NSMCE2, NSUN2, NTMT1, NUCLEOLIN, NUF2, NUP37, NVL, NXF1, OGFOD1, ORC1, ORC5, P3H4, P4HA2, PABIR2, PAF1, PAICS, PARP1, PAXBP1, PBRM1, PCBP2, PCGF3, PCGF5, PCNA, PDCD11, PDCD2, PES1, PFN2, PGBD1, PHF14, PHF21A, PHF8, PHIP, PIAS1, PIAS2, PIAS3, PIAS4, PIK3CG, PIM3, PML, PMPCA, PNN, POGK, POLA1, POLA2, POLD1, POLD3, POLE, POLK, POLR2A, POLR2B, POLR2C, POLR3D, POLR3E, POLR3F, POMP, POP4, POP7, PPA1, PPAT, PPHLN1, PPIH, PPIL4, PPM1G, PPP1R10, PPP2CA, PPP2R1B, PPP2R5C, PPP2R5D, PPP4C, PPRC1, PRC1, PRDM15, PRDM16, PRDX1, PRIM1, PRMT2IP, PRPF31, PRPF6, PRPF8, PRR14, PSAT1, PSMA2, PSMA3, PSMA5, PSMB1, PSMB2, PSMB4, PSMC1, PSMC2, PSMD1, PSMD12, PSMD14, PSMD3, PSMD8, PXN, PYCR2, PYGL, QTRT2, RACK1, RAD18, RAD51C, RAD54B, RAD54L2, RADX, RANGAP1, RBAK, RBBP4, RBBP7, RBBP8, RBM12, RBM15, RBM19, RBM39, RBM4, RBM41, RBM6, RBMX, RCC2, REV1, RFC5, RLF, RLIG1, RMP64, RNASEH2A, RNF111, RNF14, RNF168, RNF169, RNF216, RNF40, RNGTT, RNPEP, RPL10, RPL10A, RPL11, RPL13, RPL13A, RPL14, RPL15, RPL18, RPL18A, RPL24, RPL26, RPL26L1, RPL28, RPL3, RPL35A, RPL37A, RPL38, RPL5, RPL6, RPL7, RPL7A, RPL8, RPL9, RPP21, RPP30, RPP38, RPS11, RPS13, RPS14, RPS15, RPS15A, RPS16, RPS18, RPS2, RPS23, RPS24, RPS27, RPS3, RPS3A, RPS4X, RPS5, RPS7, RPS8, RPS9, RPSA, RREB1, RRP15, RRP7A, RRP9, RSBN1L, RSF1, RSL1D1, RUFY2, RUVBL1, RUVBL2, SAE1, SAFB2, SALL1, SAMHD1, SAP130, SAP30BP, SART1, SATB2, SCAND3, SCML2, SEC23B, SENP3, SENP5, SETDB1, SETX, SF3B1, SF3B6, SH3GLB1, SHMT1, SHPRH, SIMC1, SIX1, SKIL, SLC3A2, SLU7, SLX4, SLX4IP, SLX9, SMAD4, SMARCA1, SMARCA5, SMARCAD1, SMARCB1, SMARCD2, SMC1A, SMC4, SMC5, SMC6, SMCHD1, SMU1, SNIP1, SNRNP48, SNRPB2, SNRPD2, SP3, SPART, SPIDR, SPIN4, SPINDOC, SPRTN, SRBD1, SRRT, SRSF3, SSR4, SSRP1, STAMBP, STAT1, STXBP3, SUB1, SUMO1, SUMO2, SUMO3, SUPT16H, SUPT20H, SUPT5H, SYMPK, TADA2B, TADA3, TAF12, TARDBP, TARS1, TBL3, TBX3, TCEAL8, TCEAL9, TCF20, TDG, TDP2, TELO2, TERF2IP, TET3, TFAP2A, TFAP2C, THAP5, THAP6, THOC1, THOC2, THOC3, THRAP3, THUMPD2, THYN1, TIGD1, TLE5, TMPO, TNPO2, TOE1, TOP1, TOP2A, TOP2B, TOPBP1, TOPORS, TP53, TP53BP1, TP73, TPT1, TRIM2, TRIM24, TRIM27, TRIM28, TRIM33, TRIM35, TRIM37, TRIM41, TRMT112, TRMT5, TRPS1, TRRAP, TSEN34, TSLIG1, TSNAX, TSPYL1, TTC14, TTK, TUBB, TXNRD1, TYMS, U2AF1, U2SURP, UBA2, UBE2I, UBN2, UBR7, UBTF, UFD1, UHRF1, UIMC1, UMPS, USP1, USP11, USP22, USP28, USP37, USP7, USP8, UTP11, UTP14A, UTP18, VCP, VPS25, WDHD1, WDR1, WDR3, WDR43, WDR5, WDR6, WDR70, WDR77, WIZ, WRN, WRNIP1, XAB2, XBP1, XPC, XRCC1, XRCC5, XRCC6, XRN2, YEATS2, YLPM1, YY1, ZBED4, ZBTB1, ZBTB11, ZBTB2, ZBTB21, ZBTB25, ZBTB33, ZBTB34, ZBTB38, ZBTB39, ZBTB4, ZBTB43, ZBTB46, ZBTB7A, ZBTB8A, ZBTB9, ZC3H11A, ZCCHC12, ZEB1, ZEB2, ZER1, ZFAND1, ZFP1, ZFP62, ZHX1, ZIC2, ZKSCAN1, ZKSCAN2, ZKSCAN3, ZKSCAN4, ZKSCAN5, ZMYM1, ZMYM2, ZMYM3, ZMYM4, ZMYM6, ZMYND11, ZMYND8, ZNF100, ZNF106, ZNF107, ZNF12, ZNF143, ZNF148, ZNF180, ZNF189, ZNF195, ZNF223, ZNF24, ZNF253, ZNF263, ZNF267, ZNF280C, ZNF280D, ZNF282, ZNF283, ZNF296, ZNF3, ZNF35, ZNF362, ZNF394, ZNF397, ZNF398, ZNF430, ZNF444, ZNF445, ZNF451, ZNF462, ZNF480, ZNF496, ZNF507, ZNF516, ZNF518A, ZNF57, ZNF570, ZNF572, ZNF618, ZNF644, ZNF646, ZNF655, ZNF680, ZNF7, ZNF701, ZNF711, ZNF713, ZNF724, ZNF74, ZNF746, ZNF761, ZNF776, ZNF784, ZNF800, ZNF827, ZNF92, ZNHIT6, ZSCAN32, ZUP1, ZZEF1
